Paper: PMC11972500
Gene lists read by software from the paper's tables and supplementary files (Rummagene). Names were converted to human gene symbols, whatever the organism studied; row order is not kept.

Column: 13062_2025_640_MOESM1_ESM.pdf-3-Unnamed_0
Genes (6): TGM2 ICAM1 CD14 PLAU PTGS2 VEGFA

Column: 13062_2025_640_MOESM1_ESM.pdf-3-CTNNB1_ITGB1_CAV1
Genes (15): NOTCH3 SMAD3 F2R EP300 SNAI1 PPARD MEF2C FN1 PDGFA HDAC1 SRF PDK4 JAG1 TJP1 APP

Column: 13062_2025_640_MOESM1_ESM.pdf-3-Unnamed_4
Genes (5): NRP1 ITGB1 KDR NRP2 CAV1

Column: 13062_2025_640_MOESM1_ESM.pdf-3-CTNNB1
Genes (17): GATA2 TWIST1 SNAI1 HIF1A NOTCH3 NR3C1 FOXC2 FOXO1 SMAD3 TBP LEF1 PPARA HDAC1 TFAP2A EZH2 SNAI2 SMAD4

Column: 13062_2025_640_MOESM1_ESM.pdf-3-CTNNB1_1
Genes (16): VIM ABCB1 CDH2 HERC2 FN1 IGFBP3 APP ETS1 IGFBP4 PDGFB ANGPT2 JUN TCF4 HES1 CXCL12 CALD1

Column: 13062_2025_640_MOESM3_ESM.xlsx-Sheet1-Gene
Genes (12): TOLLIP KLF10 NDRG1 TPRA1 CANX SLC20A1 DENND2D SEC24D LGALS8 CAST CLCN7 KDELR2
